Paper: PMC13547217
Gene lists read by software from the paper's tables and supplementary files (Rummagene). Names were converted to human gene symbols, whatever the organism studied; row order is not kept.

Column: 41598_2026_58388_MOESM1_ESM.docx-0-Name
Genes (8): GRIA1, GRIA2, GRM1, GRM5, HTR1A, HTR2A, HTR2C, SLC1A2
